Paper: PMC12516942
Gene lists read by software from the paper's tables and supplementary files (Rummagene). Names were converted to human gene symbols, whatever the organism studied; row order is not kept.

Column: etm-30-06-12986.nxml-Table_II-CEACAM_member
Genes (5): CEACAM1, CEACAM5, CEACAM3, CEACAM7, CEACAM6
